Paper: PMC5025153
Source: Rummagene, which extracts columns of genes from supplementary tables. Genes are given as human symbols even where the study used another organism, and not in the table's order.

Column: pntd.0004992.s010.xlsx-Sheet1-Differentially_Expressed_Genes_PT-Neg_vs_PT-Pos
Caption: 238 genes showed differential expression unique to the PTInt group (Fig 2A, yellow circle). **S4 Table**  Differentially expressed genes comparing PTPos and PTNeg patients (p<0.05, FC>2).(XLSX)  Click here for additional data file
Genes (645): SMO, GLTPD2, DCC, CXCL8, OTUB2, TXK, CTLA4, KRT80, MYBL2, NEU2, KLRC1, E2F7, MS4A1, ORC1, DSEL, TRMT9B, HRC, FHDC1, NUGGC, ALKBH6, SCUBE2, ATP13A4, DTHD1, KLK9, TRPA1, IL17RD, ATP2C2, BPIFC, SFRP2, RAET1E, SDR16C5, CCL2, FFAR4, TPSAB1, CCN5, CDC6, CDH6, SIRPG, KLK8, ADRA2A, MAPT, SAMD9L, CARNS1, UBD, ACOXL, FGF10, KLRC2, ITGAE, PATL2, BCL2L10, ELOVL4, REEP2, IMPA2, PARP14, CD244, IDO1, CDC25A, RAPGEFL1, TGM5, GUCY1A2, GPC3, PGAP4, SH2D1B, GASK1A, DLG2, GIPR, CD247, THBS2, LAX1, LRATD1, LCE1D, CD274, ARNT2, TOX2, PTK6, PLBD1, EBF2, FCRL5, ZBTB7C, TFRC, KLRK1, TCN1, COLGALT2, ROBO2, RPTN, ALOXE3, STEAP4, KIF21B, BATF, SYN1, IRF1, IL18, KRT1, POLQ, DERL3, ICAM1, TNFRSF13B, AGAP6, BLM, SGO1, LCE2A, XG, CORIN, PSAPL1, ZNF215, ERBB2, CARMIL2, KLK13, SH3YL1, PLPPR4, PCDHB13, MUC15, P2RX5, GSTA4, PLA2R1, IL1RN, HOMER2, KIF18B, FGFR3, ALDH3A1, GLTP, RAB9B, SCN4B, DIO2, SDR9C7, GPT2, WNT16, KLK5, TTC24, LCE2C, PMEL, PCP4L1, ID4, TNFAIP3, TFPI2, DMRT3, PTGER3, MAMDC4, SMPD3, AQP5, PPP2R2B, F5, GUCY2C, AADACL2, MEFV, CPNE5, TNF, CMKLR2, FCRL3, SYTL5, F13A1, AQP1, CYP24A1, LAMC2, PRDM8, CXorf65, SLC15A1, PLB1, CACNB4, KIF12, DPT, TMEM45B, ITGBL1, ACSL6, POU2AF1, PNOC, ID1, IFNG, ARG1, NCR1, ACOD1, DUSP5, SCNN1A, CHRNA9, ADGRG5, GJA1, RGS9, MPP7, KRT2, ANO4, BICDL2, TMEM156, GPR174, HOPX, CD79A, PHGDH, STMN2, ZGRF1, CCDC78, ELMOD1, SLURP1, DGAT2, LCE1B, TMEM45A, SPAG5, GNG4, SLAMF7, GFI1, COL14A1, ANGPTL1, SH2D2A, WARS1, PLEK, ASPM, IGF2, FAM13C, SNX21, GALNT5, LILRA6, ASPN, DLX6, ESRP1, GZMA, GBP5, KIR2DL4, GATM, LURAP1L, PIK3AP1, IL18RAP, GBP1, SLCO1C1, BCL2A1, OCA2, PDE7B, PROS1, EPHB6, FLG2, PYHIN1, PCDHB4, SLC46A2, MFSD2B, LAMA3, SH3BGRL2, THEM5, FBLN1, KCNQ5, CASP14, MAB21L4, JSRP1, TAGAP, SELENOP, AZGP1, TPD52L1, ZBTB32, PCSK9, KIF14, ZNF662, HS3ST6, KLRD1, CD163L1, CERS3, KIR3DL1, LY6G6C, SAMD3, POU2F2, IL33, PBX4, CTSW, BCAS4, ACTA2, NEBL, IRF4, NSG1, HASPIN, SERPINF1, HLF, MAOA, C1orf198, TPRG1, IGLL5, CCDC150, CD302, SGCD, OMD, IL21, LAMB4, NFKBID, NLRP6, IL37, SLAMF6, SCEL, LGALS7B, DLX5, CHP2, COL22A1, LAG3, JAKMIP1, MZB1, IL20RA, SP140, PDCD1, GRAMD2A, CXADR, LIMCH1, TNFRSF19, SPNS2, NCAM1, GLB1L2, SPTLC3, GCH1, TNFRSF17, GGH, TRPC6, PSORS1C2, GZMH, MEI1, BHLHA15, ZNF683, CRTAM, EPHX3, ANXA3, MKI67, LCE1A, LCE1F, WHRN, TBX21, EPB41L1, TNFSF4, MFAP4, PCSK6, LILRB2, GNLY, ST6GALNAC1, TCEA3, AKAP5, CD38, MTCP1, UGT1A7, RSAD2, EMCN, EBLN2, DAPL1, ABCG4, PDE1A, AKR1B10, HELB, PDE5A, EOMES, MGP, LCE1E, TMEM86A, CEP128, NCAM2, MYB, SCNN1B, SOCS1, GPRIN3, JAKMIP2, FASLG, ADGRG3, KPRP, RNF213, CD7, HRNR, ASAP3, PLA2G4D, F10, TNFRSF18, MYO1G, TICRR, CKB, DNASE1L2, ERBB3, HSPB1, PHETA1, CNGA3, SPTSSB, TCF7, EME1, SLC40A1, PTHLH, SERTAD4, ARHGAP40, LCE2B, FOLR2, KIR3DL2, ACP3, FCER1A, CLEC11A, KRT15, SACK1C, LORICRIN, ESYT3, RGS4, PDE3A, SLC39A2, KRTDAP, TNIP3, IL10, TYR, WFDC12, CALML3, HJURP, BATF2, RERG, PIK3C2G, PGGHG, KCNJ12, MAP1LC3A, SERPINB9, POU2F3, LONRF3, CXCL11, PIF1, VSIG10L, RNASE1, SLC45A2, SLC5A1, APOB, RASSF6, COMP, PCSK2, CARD11, PODN, NEGR1, PGLYRP3, POF1B, RDH12, SERPINA12, CCRL2, PRF1, GPLD1, UNC93A, AIF1L, KAZALD1, CAPNS2, SLFN13, KCNN3, SHOC1, CTSG, MCM10, NDRG2, HMGA2, APOBEC3A, SH2D1A, THRB, KHDRBS3, ATP6V1C2, TIMP1, NMUR1, ALDH3B2, XKRX, EFNA3, ELOVL7, NKG7, GSDMA, ZBP1, ZBED2, CD80, MLIP, AOC3, HS6ST2, CPA3, RASAL1, RAB39B, LAMB3, MASP1, OLFML3, GRID1, NCCRP1, LIPN, ISG20, CSTA, KPLCE, ZAP70, GPR171, C5orf58, HSPA2, PPP1R16B, SLC47A2, IL1R2, PYDC1, FFAR2, KRT10, LYNX1, PAMR1, KCNJ11, KRT23, NPTX1, NPIPB8, NKPD1, GSTA3, IL2RB, ELANE, JAK3, APOBEC3D, TMC5, PAX5, NLRC3, ATP2A1, BUB1, CLDND2, WIPF3, ALOX12B, SERPINB12, GCOM1, SCML4, WNT3, MLANA, CD300E, GZMK, E2F2, WFDC5, KIF19, GAS1, CCR1, RGS5, PCDHB2, CCDC85A, KIR2DL3, SLC7A2, ABCA2, SBK1, ACER1, MOXD1, IDE, PNMA3, HSH2D, BIRC3, FLG, IKZF3, GNAL, GPR37, LILRB1, STYK1, CFD, CALML5, LCE2D, ALDH2, LCE6A, RUNDC3A, TREX2, ECM2, ABHD12B, STX1A, NFE2, EGR2, PAQR7, SMOC2, LGALSL, SLITRK4, MYO7A, FCRL2, FXYD3, MANSC1, KLRC4, AGMAT, BLMH, PIM2, CENPE, ZSCAN31, C1orf226, GBP6, SOX21, TGM3, CCL7, IL27, KCTD1, GZMB, FRMPD3, CRNN, IFIT3, KCNK2, MYBPC3, PTGS1, ICOS, TREML2, KLK11, SKA1, ADAM19, CD19, CTNNBIP1, VEGFC, CCR7, EDIL3, STRIP2, DEPTOR, HAL, CRABP2, KNDC1, TMPRSS13, GLB1L3, CACNA2D3, LSAMP, NTRK2, DSC1, ASPRV1, CD209, TRPV6, FBXO27, SLFN12L, TYRO3, BCHE, LILRA5, CNTN4, TOGARAM2, KLRC3, PCSK5, DMKN, LCE1C, CTSL, ADM2, FMO2, OLFM2, GPX2, CD22, CA2, MFAP3L, GPR15LG, ANKRD35, PRSS12, KCNIP3, DPF3, SLIT3, ANXA9, MARCHF3, CCL8, IFIT2, SLC1A6, TENT5C, HPGD, BNIPL, EHF, RAB25, GPRIN2, KIR2DL1, FRMPD1, PRSS3, CCDC102B, SEPTIN5, CTRL, CLEC2A, IFIH1, CACNA1E, KCNN4, IL36B, DEGS2, RNASE6, KRT78, TM7SF2, RASGEF1B, CAVIN2, SYNDIG1, KCNA3, SYNGR3

Column: pntd.0004992.s010.xlsx-Sheet1-Unnamed_1
Genes (652): LGALS7B, FLG2, SLC45A2, GNLY, ELOVL7, RUNDC3A, DPF3, KIF12, SP140, BPIFC, ID4, ANO4, HSPA2, AZGP1, SOCS1, PAMR1, KCNK2, SEPTIN5, PCP4L1, AGMAT, SERTAD4, CRABP2, TFPI2, SACK1C, TNFSF4, PCSK6, RGS4, PAQR7, HSPB1, VSIG10L, KIF18B, TRPC6, NFE2, CKB, MFAP4, ECM2, PLPPR4, ZNF683, TNIP3, MYBPC3, KRT10, ADM2, ARG1, ABCA2, SNX21, RGS9, NKPD1, EMCN, HOPX, PLB1, THRB, RAPGEFL1, NCR1, GZMA, KIR2DL1, KLK5, EPB41L1, ACOD1, KRT15, CCN5, SCN4B, MCM10, LILRB1, DLX6, CHP2, ATP13A4, NPIPB8, LAX1, ADAM19, ICOS, ZGRF1, SBK1, RASGEF1B, RNASE1, KLK11, SCUBE2, ZBP1, UBD, CXorf65, UNC93A, EFNA3, RPTN, PIK3AP1, PARP14, SDR9C7, GSDMA, CXADR, SYNGR3, CEP128, SPTSSB, SMO, TNFRSF19, FOLR2, GPC3, IL33, COL14A1, P2RX5, KLK13, LIMCH1, LY6G6C, CALML5, TNFRSF17, GZMK, PRF1, KPLCE, MARCHF3, PGLYRP3, DNASE1L2, NCAM1, CRNN, TRPV6, KCNJ12, CTRL, GALNT5, DMKN, FHDC1, KLRC4, MLANA, SAMD3, GZMB, PNOC, MYO7A, IFIT3, PCDHB13, BATF, KCNN3, DERL3, NKG7, PLEK, STYK1, SLCO1C1, CD80, PSORS1C2, FGFR3, F13A1, BLM, TNF, MAOA, IL17RD, POLQ, KLRC1, KRT78, TTC24, DLG2, ANXA3, PATL2, PLA2R1, LAMC2, ALKBH6, CTSG, STEAP4, GRAMD2A, ZBTB32, TXK, HEATR9, PTK6, GBP5, PIF1, CACNA2D3, TPD52L1, SOX21, SYTL5, RAB25, TFRC, PODN, TMPRSS13, SLITRK4, GNAL, FFAR4, TGM3, PDCD1, SLC1A6, KLK8, GZMH, GPLD1, APOBEC3A, SDR16C5, STX1A, ESRP1, KRTDAP, NLRC3, EPHX3, GLB1L3, GASK1A, C1orf226, BCL2L10, PDE1A, KRT23, MZB1, GATM, OMD, CD209, CARD11, CFD, PMEL, TNFRSF18, ADGRG3, CLEC11A, ASPN, LCE2D, EME1, SLC5A1, CD7, XKRX, ZNF215, ATP2A1, DTHD1, TYR, LILRA6, PCSK9, KLRD1, SIRPG, SLFN13, MPP7, IL20RA, GPR171, CD163L1, CTLA4, CASP14, RSAD2, HSH2D, C5orf58, MTCP1, SLURP1, SH2D2A, GPRIN3, CNGA3, TREML2, CAVIN2, DUSP5, LGALSL, CDC25A, IL37, TGM5, AIF1L, CACNB4, UGT1A7, SPAG5, ANKRD34A, NEGR1, CXCL8, HS6ST2, DPT, ALDH2, RNASE6, CD244, IL36B, SMPD3, E2F2, CCL4L2, TAGAP, WFDC12, ZNF662, XG, OTUB2, PPP2R2B, TMEM45A, SKA1, HAL, EPHB6, SCNN1B, WHRN, SMOC2, FAM13C, DIO2, ANKRD35, CAPNS2, FLG, SCML4, MLIP, WNT16, EDIL3, NCAM2, WARS1, CCL8, ANXA9, HPGD, THEM5, FCER1A, CTSW, GSTA4, MEI1, JAKMIP2, SLFN12L, TMEM45B, GPR15LG, CYP24A1, KCNJ11, PHGDH, ST6GALNAC1, HS3ST6, IGF2, HOMER2, ABCG4, POU2F2, IFNG, IRF1, RAET1E, MANSC1, APOB, MFAP3L, ALOXE3, LILRA5, KIF21B, CHRNA9, AGAP6, SLAMF7, POF1B, LAMB3, OLFML3, CENPE, KRT2, TIMP1, ELANE, AKR1B10, COLGALT2, SPON1, BCL2A1, PROS1, TMEM86A, TOX2, PAX5, BLMH, PTGS1, NCCRP1, ROBO2, CCL3, MAB21L4, LCE2A, CRTAM, CERS3, VEGFC, DMRT3, FCRL3, SFRP2, AQP5, CSTA, PHETA1, PGAP4, PNMA3, MGP, POU2F3, KIR2DL4, GCH1, GIPR, CTNNBIP1, ASAP3, PBX4, ACOXL, BUB1, SCEL, KNDC1, ATP6V1C2, GBP6, TMEM156, KRT1, ITGAE, KIR2DL3, IGLL5, GLTPD2, CDC6, KCNA3, NPTX1, PCSK2, PIK3C2G, STRIP2, CA2, SH3BGRL2, PIM2, LAMB4, CD274, GUCY2C, APOBEC3D, MYBL2, NMUR1, LCE1B, CMKLR2, CCL7, CD302, RGS5, TCF7, PLA2G4D, TOGARAM2, LURAP1L, HJURP, TCN1, ICAM1, KCTD1, PCDHB2, CCR1, LAMA3, GPX2, CD38, ALDH3A1, SH2D1B, ARNT2, BHLHA15, ZBED2, HLF, BICDL2, CCDC85A, LAG3, F5, REEP2, COL22A1, DEPTOR, SERPINF1, DGAT2, SLC47A2, IL2RB, SYN1, PCDHB4, MS4A1, KLRC2, TICRR, FRMPD3, SLIT3, TYRO3, ASPRV1, SH2D1A, ACER1, TMC5, GLTP, AOC3, EGR2, TCEA3, MAPT, SHOC1, KLRK1, NEU2, ATP2C2, AQP1, ELOVL4, GSTA3, LRATD1, FASLG, NDRG2, CARMIL2, CXCL11, THBS2, SERPINB9, SAMD9L, CPNE5, IMPA2, LCE1D, TPSAB1, LCE1C, ELMOD1, LIPN, SLC39A2, OLFM2, ZAP70, MAP1LC3A, PRSS12, ISG20, IFIH1, RAB9B, SGCD, JSRP1, SCNN1A, SLC40A1, IDO1, GPR174, CD19, SYNDIG1, MYO1G, KAZALD1, KLRC3, ALDH3B2, KIF19, TRPA1, LILRB2, PDE5A, MFSD2B, FBXO27, PGGHG, GFI1, GRID1, NLRP6, KCNN4, CACNA1E, SLC15A1, ZSCAN31, PDE7B, MEFV, ASPM, DAPL1, WNT3, FBLN1, WIPF3, DLX5, CTSL, CLEC2A, MOXD1, AKAP5, TM7SF2, IL10, ACSL6, LONRF3, NFKBID, KCNIP3, IFIT2, BIRC3, MKI67, BCHE, LCE1F, SERPINA12, FCRL2, CLDND2, MUC15, KIR3DL2, TRMT9B, CPA3, KCNQ5, GPRIN2, TBX21, NUGGC, ERBB3, AADACL2, CCR7, TNFAIP3, RNF213, IL18RAP, TENT5C, DEGS2, DACH1, KRT80, CCL4, FMO2, PSAPL1, GLB1L2, HRC, ACTA2, HRNR, LYNX1, LCE1E, SSTR3, PRDM8, PPP1R16B, GNG4, MASP1, POU2AF1, PDE3A, SLC46A2, CCL2, CCDC102B, C1orf198, FGF10, LCE6A, IRF4, LCE2B, FRMPD1, CDH6, ADRA2A, KIR3DL1, ERBB2, PLBD1, IL1R2, GBP1, LSAMP, BNIPL, ALOX12B, TPRG1, TNFRSF13B, IL21, CCDC78, KPRP, RERG, GUCY1A2, PYHIN1, GAS1, KLK9, IKZF3, NEBL, PTGER3, HMGA2, PYDC1, CD22, ACP3, GJA1, SPTLC3, RAB39B, GGH, SERPINB12, SPNS2, OCA2, CD79A, BCAS4, IL1RN, DSEL, RASAL1, FCRL5, DCC, SGO1, JAK3, PCSK5, CARNS1, SLC7A2, IL18, CORIN, GPT2, HASPIN, ARHGAP11B, SH3YL1, EOMES, CCDC150, ABHD12B, PTHLH, FFAR2, CD247, EHF, EBF2, PRSS3, ITGBL1, ARHGAP40, CD300E, E2F7, NTRK2, FXYD3, IDE, SELENOP, BATF2, LCE2C, CALML3, GCOM1, TREX2, CCL4L1, WFDC5, F10, KIF14, RASSF6, IL27, STMN2, MAMDC4, ANGPTL1, ZBTB7C, JAKMIP1, HELB, CCRL2, DSC1, LCE1A, ADGRG5, RDH12, MYB, CNTN4, KHDRBS3, SLAMF6, GPR37, EBLN2, ORC1, COMP, ESYT3

Column: pntd.0004992.s008.xls-DEG_early_late_CDS_limmabatchco-ID
Caption: differences in host responses between patients with early and late cutaneous leishmaniasis (Fig 1B, **S2 Table**)  Differentially expressed genes comparing early and late cutaneous lesions (p<0.05, FC>2).(XLS)  Click here for additional data file
Genes (30): PTGIS, LMO2, CYP19A1, CAPZA2, FAM107B, SACK1H, SRI, JAZF1, FABP4, PLA2G2A, PDK4, GALNT12, TNMD, ADH1B, CISD2, RAP1B, TRAPPC13, MROH6, SCRIB, LPCAT2, SCCPDH, OSR1, TFPI2, ENY2, DUOX1, PRG4, GCNT1, DMWD, FBXO46, AGRN

Column: pntd.0004992.s008.xls-DEG_early_late_CDS_limmabatchco-Symbol
Genes (31): ADH1B, FAM107B, LMO2, PTGIS, PRG4, PDK4, TRAPPC13, RAP1B, SRI, TNMD, MROH6, TFPI2, CISD2, CHN2, FABP4, LPCAT2, JAZF1, SCCPDH, SACK1H, OSR1, FBXO46, DMWD, ENY2, PLA2G2A, DUOX1, GCNT1, AGRN, GALNT12, CYP19A1, CAPZA2, SCRIB
